Paper: PMC9773489
Gene lists read by software from the paper's tables and supplementary files (Rummagene). Names were converted to human gene symbols, whatever the organism studied; row order is not kept.

Column: 12943_2022_1698_MOESM5_ESM.xlsx-Table_S2-Table_S2_Mod-A_and_Mod-B_gene_sets
Caption: The molecular characteristics of sEV in T-ALL were initially explored in CUTLL**1**  Additional file 5: Table S1. miRNA normalized (U6) expression data. Table S2. Mod-A and Mod-B gene sets. Table S3. MSigDB analysis of Mod-B genes. Table S4. Liu et al. T-ALL cohort stratified according to ssGSEA analysis performed with Mod-A and Mod-B gene sets (N=261 patients; see supplemental materials and methods). Table S5. Clinicopathologic characteristics of Liu et al. T-ALL cohort stratified according to ssGSEA analysis performed with Mod-A and Mod-B gene sets (N=261 patients; see supplemental materials and methods)
Genes (524): RHBDD2, EXOC7, PDE4D, KANSL1, THEMIS, BANP, PGM2L1, SLC35F5, SP140L, CELF2, NR4A1, TTYH3, TRAF3IP3, EPG5, NFATC3, NBR1, SETD1B, ZNF197, KRABD2, IER2, NDRG1, PNPLA8, RORB, WDTC1, HTR5A, OPN3, LY96, DENND11, SLC2A14, ABCC6, INPP4B, ELF1, MAPK8IP3, LIPC, TECTA, ZFP36, CLK4, ARL4C, UBE2H, STAT1, SH2D3C, ODF2L, AGO4, GLCCI1, KCTD1, TPM4, ETV5, SEC16A, RSRP1, PPP3CA, CHFR, C1QTNF3, PTPN7, PKIB, N4BP2L2, STT3B, KMT5B, KIF7, CCNDBP1, ARHGEF18, DOCK10, ABCC5, IP6K2, ZNF619, ANO8, ARHGAP32, RAPGEF2, C19orf18, LRP12, LRP10, NEO1, ZNRF1, YPEL5, RBMS1, ELAPOR2, GATA3, CSN1S1, KDM5D, GNG2, SH3BGRL3, MCF2, EPC2, CAMK2D, ARID5B, GPR174, DAB2, MBD5, SLC8B1, PTCH1, B3GALNT2, SH2D1A, SLC35E1, NMT2, EDRF1, UBASH3A, ABLIM1, TBC1D10A, STAM, RBM38, SGK1, SH2D2A, GNG3, MYD88, SYCP2, SH3BP2, PTK2B, CITED2, TNFAIP3, LAIR2, CCR9, TSPO, MVB12B, CCM2, PLCH1, RAG1, PABPC1L, ZNF75D, TBCEL, FLI1, RHOH, HSD17B14, UPRT, WDR44, ITSN2, OSBPL3, GCNT4, TCP11L2, HCST, PARVG, CD53, ZNF678, EGR1, PTPRC, IRF2BPL, ACSF3, CHD7, KDM4C, KDM6B, TP53INP1, TMX4, PGBD2, KCNJ2, SDR42E2, SH3GL2, AMY2A, LRRC27, ERICH1, PCMTD2, SOX4, DNASE1, HERC3, SLC9A9, CHN2, TRPV1, CD244, CREBRF, ELOVL4, ABHD17B, SLC14A1, TOP1MT, CELF5, ATOSA, RORC, EMP3, DNM3, MINDY2, SECISBP2L, RASGRP1, SERINC1, IRF9, SSBP2, NREP, SLC37A1, S1PR1, SRGN, KCTD13, TBC1D28, ZNF425, PARP8, INTS6L, SLC35A3, FAT1, MFHAS1, GALNS, LMBRD1, CCNG2, XBP1, BTD, TCF12, ZNF713, AMN1, SLFN5, LTB, CD1E, NDFIP1, TMEM60, CEP164, NRROS, ZC3HAV1, KCNH8, ARPP21, SNX31, CTC1, CASP8, SLCO1A2, GPSM3, PPM1J, ITK, CD1C, ELK3, PRKCQ, TOX2, HBP1, ADORA2A, SERPINB9, ANGPT4, ST8SIA4, NCOA1, PLP1, CYP4V2, CST7, ATM, IKZF3, MAP2K6, SCYL2, SOCS1, CASTOR1, ATG14, GPR65, SEMA4D, CD52, SREBF1, LRRC39, BAZ2B, CAMK1D, SNN, PIK3C3, GTPBP8, FOXP1, AP1S2, MDM4, FBXL12, FAM8A1, AP3B1, MAN2A2, DYRK1B, IL10RB, GSTM1, LAX1, IL32, PLP2, SIT1, GNAQ, SYNRG, GALNT6, STK10, CCR4, APBB1, ID2, CCNL1, SERPINB8, CLK1, LINS1, UCN2, CALCOCO1, ZNF345, KCNAB2, RFTN2, SAMSN1, PIK3CG, MFSD1, MICAL1, ANXA6, TESPA1, PTGDR2, SLA, TMEM71, SCN1A, MYOM2, ZER1, AFF2, DGKA, CTTNBP2NL, SLC6A20, ZBTB41, VAMP2, MINPP1, FNBP1L, KRTAP1-3, STAP1, NEGR1, XRN1, OR2F1, FZD3, ATP8A1, DCAF5, SPRY1, LBH, BCAS3, TIMP1, ORMDL3, DNAJC27, DAPK1, NCKAP1L, APOBEC3D, MOB3A, GRIA2, BCL2L1, LRRC37A, CD69, MTERF4, GPR171, APIP, ARHGAP30, VWA5A, OSTF1, ARHGAP9, PLEC, SLC44A2, SPRY3, RAB11FIP1, TMEM59, NCOA3, ATP2B1, MTMR1, DOK2, CRIM1, AXIN2, ANTXRL, ADA2, NLRP1, IER3, PHYKPL, DDX60, TMEM128, FGFR1, ZNF763, HBEGF, DNMBP, BLCAP, MAML3, RNASE6, RIGI, TCAIM, DOP1B, CRY1, HIPK1, FYB1, YIPF3, JAK1, PCSK5, PDE3B, CD84, ID3, RUNX1, DENND1B, C9, CD1A, SLC12A6, YPEL3, CAMK4, KAT6B, ARAP2, MEF2A, MYO1G, SPPL2A, TET2, ACAP2, GMFG, CDKN2D, VN1R1, CDKN1B, KAT2B, TENM1, LCP2, LIG4, PLIN3, LAIR1, CDKN2C, PRR15, RNF125, LRRC37A2, KDM7A, SMARCC2, TOX, RAE1, CDH24, DCP2, JARID2, BIRC3, LRRN1, DOCK11, LMBR1L, CD5, CXorf65, INPP5B, HDAC9, DUSP6, RIT1, GID4, CCR7, VOPP1, PTPRK, CD48, FMN1, C10orf62, IDNK, FAM111A, SRI, APLF, TTLL3, PIK3R1, RNF213, FNBP1, TRIP4, MAF, ZNF780B, AKNA, RAB37, GSTM4, PVRIG, TGFBR2, ITGAL, TES, GRAP2, RGCC, HEATR5A, JUN, CXCR6, LEPROTL1, LMO4, CD96, SPRED2, GSDMB, BICDL1, SDCBP, GNG4, PPM1M, RAC2, ABHD4, TGFBR1, PMP2, SMPD1, TMBIM4, NAIP, SOX5, PPP1R16B, PTPN22, FIG4, CD38, PROX1, IL17RA, PPP1R18, ATAT1, ZSWIM6, CD2, SP110, LPXN, SFMBT2, PRG4, EFHC1, ARHGEF6, CHMP1B, CD68, CYTH1, CLIP3, HLA-E, CCDC7, ALOX5AP, ANXA1, LAPTM5, DUSP10, SMARCA2, ICOS, ZFAND6, IKZF2, RUBCNL, TK2, TMC8, ZNF91, MYOF, VPS13C, AQP3, KIAA1549, SLA2, FLT3LG, AJUBA, MEIS1, IL16, ZNF594, MFGE8, NEDD4L, ATPSCKMT, DAD1, ZBED11, HSD17B11, CBLB, CDKL1, CHRNA3, ERP27, TMF1, SLC2A3, PLCB2, RDH10, TAPBPL, BTG2, UBLCP1, IL23A, TGM5, ELF4, FLOT1, TSGA10, APBB1IP, CLEC7A, KCTD7, PSORS1C2, ADPRS, RALGAPA2, SLC35E2B, LAT, CYP2C19, CTSB, DNMT3A, DDIT4

Column: 12943_2022_1698_MOESM5_ESM.xlsx-Table_S2-Unnamed_1
Genes (364): MRPL17, HSPA4L, PPFIBP1, SETD9, DEPP1, TBL2, CHI3L2, CR1L, ID1, SHMT2, RRAGD, AKR1A1, LRP11, PALM2AKAP2, SEMA3C, TBCD, CYC1, RNF187, YARS1, EIF4A3, XPOT, CHAC2, ZNF429, RAVER2, DENND10, CPA4, CTPS1, LYAR, BCHE, ZDHHC3, NPM3, VIPR2, HEY2, CTDSPL, NOTCH1, CHAF1B, FGFR1OP2, CCT3, CEP41, HADH, IRF1, HMCN1, NUDT5, TIMM50, RAPGEF5, ANKRD52, PMEPA1, EIF2B4, FBL, MTHFD2, PCBP3, AIDA, UNC80, EIF4G1, CTNNAL1, HES4, UNG, ADA, BAIAP2, PWP2, RAB40AL, TMEM200B, ITGA7, BEST3, SNX9, PPAT, PLCB1, NRN1, HEY1, PDP2, LRP4, RBPMS, ATPAF1, AJAP1, PADI4, NLN, DENND2D, VLDLR, PGAM5, FKBP4, NAT10, MFAP4, NOP14, PRR5, SMS, TOMM5, ACKR3, SH2B2, WDSUB1, GART, WWTR1, NUDT8, SPTSSA, RGPD3, PTDSS1, NEURL4, PSPH, PRKCA, MRPL57, PEF1, PMAIP1, PHGDH, SLC3A2, SLC9B2, MALSU1, SLC24A2, STIP1, TPI1, SETBP1, CDC123, MTHFD1, NANP, RAB3IP, JADE3, LYST, DUS3L, CNN3, GPN3, EPB41L5, ZNF717, GGCT, RLIG1, SYDE2, RNF151, ADGRA3, CARS1, PFKFB2, PFN2, ACBD7, SLC1A5, MCM3, AFF3, PAICS, EIF4EBP1, CYSLTR2, PUS7, SLC7A5, PPIL1, GBE1, STX1A, AEN, AIMP2, TPD52, BMP4, MRPS28, MRPL32, ALKBH2, NT5C3B, ALDH3B2, GADD45A, EEF1E1, SKIC2, DENND5B, SMAD1, MRTO4, FH, TSGA10IP, SLC7A11, PGAM1, CBS, S100A11, CCDC138, EIF3I, NOLC1, HSPD1, RAB23, GYPC, LZTS1, NEIL2, FBXO44, CPLX1, POLR3G, ESYT2, COASY, GXYLT2, PSAT1, NETO2, HEBP1, SLC7A1, GPC3, PPIF, EXOSC8, PCGF5, ADH5, MVK, TMEM158, VEGFA, TRIM36, TPCN1, CAND1, NCOA7, NAA50, WDHD1, FAM216A, NOC3L, NKD2, CCT5, SLC29A1, TASP1, POU3F2, CCT7, FARP2, KIF3A, ACAT1, SLC6A9, GINS2, RFX8, ULBP1, GLO1, SESN2, BLOC1S6, FAM120A, MYO7B, DPP6, HMBS, CBR1, DDX11, PKP4, MND1, SARS2, RGS9, MEIS2, PM20D2, CISD1, WNK2, ZSCAN4, CD300A, NELL2, OR51E1, ERCC1, TMEM131L, PXYLP1, PTK2, FAHD1, PYCR1, CR2, GALNT1, RGPD4, ETF1, SSRP1, ACACA, CR1, PES1, DIP2C, LGALS9B, FHL2, PRDX6, FOXK1, FAM120AOS, RPF2, PPA1, TM6SF1, LLGL1, NADK, USP1, PGPEP1L, POLR3K, BID, TRIP13, CHAC1, NOTCH3, MRPL3, KCNQ5, FXN, RSL24D1, INPP5A, NPM1, TRIP10, XAF1, GRAMD4, SRM, GALNT2, PNPT1, ANKRD30B, APCDD1, MAN1A1, ITPRIPL1, PTCRA, MAP4K4, CFTR, LDHA, ATAD3A, IARS1, KCNMB3, HES1, STS, ABCE1, DDX55, XPO5, KHDRBS3, SMAD3, MCM6, TMT1B, ATP6V1B2, CEP250, WARS1, ANKRD20A1, NUDC, GMNN, TEX30, SLC19A1, ASS1, SDHB, RANBP1, PLS1, PARP8, LIMS2, CCNJL, RPP30, BCL7A, OGFOD1, AARS1, UST, ANXA2, SLC27A3, RAN, SHQ1, FABP5, ENO1, TFRC, GRK5, EIF2S2, CAPSL, RRP7A, TRIM14, PRR5-ARHGAP8, C1QBP, MTHFD1L, MKNK1, NRARP, MEST, TRAP1, HPRT1, TMEM65, CYFIP1, DOCK5, DTX1, ELP5, FOXRED2, ITPR2, PTRH2, DCLK3, CLN6, MYBL2, SLC30A4, ZDHHC14, PTPN3, INTS13, NCKAP1, RCN1, MRPL24, IL7R, MLLT3, IPO5, MLXIP, RSL1D1, MTERF3, VDAC1, ISOC1, IMPDH2, PCK2, IGFBP2, POLD2, SACK1F

Column: 12943_2022_1698_MOESM5_ESM.xlsx-Table_S2-Unnamed_2
Genes (352): PRIM1, PCYT2, XPO5, HMGA1, MTCH1, RAD51, METTL26, DHCR24, NQO1, PSMB5, SOD2, DNPH1, CDC45, FKBP4, MRPS25, RSL24D1, APEH, MCM2, MEA1, SLBP, MAL, GALNT1, GCSH, ACBD7, RPS25, FDFT1, E2F1, BCL11A, RBX1, CDCA7L, POLD2, GALNT2, TSPAN2, PHPT1, EMG1, GGCT, CDC7, FAM216A, PPIH, XRCC3, NUP85, SNRPG, KLC2, GET4, TIMM13, EIF5A, FAU, PGAM1, CNIH2, WASF1, RBM14, C1orf21, AK2, PTPN2, SLF1, TNNI1, TRPS1, LCN10, PSMA2, SLC25A37, SOD1, SLC31A1, GGH, CHKA, NOLC1, PKP1, AFMID, CDK4, NANS, CCT3, MMAB, ARL6IP4, PKP4, CENPA, TIMM8A, MRPS23, RPP30, USP5, SLC25A10, PHB1, EMC8, AHCY, RAN, MAP2K2, GEMIN6, HEBP1, CCT4, GLA, ATP5F1A, YWHAG, RFPL3, ATAD3A, STRADB, PRDX4, EID1, MTHFD1, FAM156A, PTTG1, ELOB, DHCR7, NDUFAF8, MRPL13, H3C10, CDC6, ARMC10, ZNF462, TMEM97, RRP7A, E2F5, RFC2, HMBS, MRPL23, PSMA6, ERCC1, RAD23A, EXOSC9, MED20, NT5C3B, RAB5IF, FBLL1, TAGLN2, UQCC2, RPA3, PPIF, FTSJ3, UHRF1, ETFDH, TUBB4B, CXXC4, AKR1B1, HYDIN, CENPW, TXNDC5, SGTA, STOML2, TAP1, GGA2, MYBL2, PHF5A, SMC6, ILK, ERLIN1, ATP5MC3, BCCIP, KMT5A, ZMYND19, POLR2K, LSS, TUBG1, NASP, MRPL11, FBL, SNRPB, PIN1, CHID1, BIRC5, FXYD4, ACTN4, DSN1, MORF4L2, NQO2, ILKAP, SCPEP1, NDUFB1, TMEM141, UBE2M, THOC3, PSMC3, GMPS, CSNK1G3, CIBAR1, CNTNAP2, ATPAF1, MGST3, SLC5A6, TFRC, MCM5, NDUFA11, SLIRP, CCDC112, NDUFB3, ACOT7, MRPL35, RANGRF, LYAR, PSMA3, GOT2, AGBL5, RPS14, RNF126, ARL6IP6, COMMD4, NT5DC2, TK1, GPN3, CCT5, FANCB, DNTTIP1, CDCA7, MRFAP1, BAG2, SCARB1, GAR1, RUVBL1, DDB2, CHAF1B, SNRPD2, CYC1, LRRC59, RANGAP1, PSMB9, BID, BOLA3, PRDX5, MRPS34, TRAP1, XRCC2, EXOSC8, PSMB6, ATP23, RARS1, TM7SF3, EIF3B, UNG, ACAT2, DRAP1, KLHDC3, AURKAIP1, NDUFA7, DBI, MID1IP1, CCNQ, ACP6, CDCA3, MRPL30, MRPL2, RPS19, NAA50, CENPH, CDC25A, TRIB3, YIF1B, PAICS, TSPAN3, RHOQ, SLC29A1, HIP1R, CACYBP, PRCP, VKORC1L1, CBR1, MRPL27, MRPL37, FASN, FAH, TEX19, SNRPC, NSDHL, GSTP1, UQCRC1, POLR2E, PSMG3, FUZ, POLR2L, PLCXD1, LSM7, NME4, PRDX1, B4GALT6, CUEDC2, UQCR10, RANBP1, TIMM50, AKR7A2, HEBP2, LSM4, ZDHHC3, SELENOI, WDR62, GRWD1, CKS2, PAQR4, PGD, PDAP1, WDR4, NDUFAF4, MIF, LAPTM4B, MND1, ZNF835, PLA2G12A, DNAJA3, MACIR, SSRP1, IFT22, YWHAE, UQCRH, DCTPP1, WDHD1, HSF1, COASY, SF3B5, CCDC124, GTF3C2, BRIX1, CDT1, AHSA1, SLC25A1, GALM, PPME1, LDHA, HSPD1, ABCA1, NUDT2, LYRM4, ZNF782, ORC6, PPAT, PSMC4, P4HA1, RPL29, CDKN3, CARS2, PSMC3IP, POLR1G, SKP2, PXMP2, RIMS3, COXFA4, MRPL20, CTPS1, SERPINB2, TKT, COX7B, TMEM205, ZC3H7B, HSPE1, MRPL36, RUVBL2, RNASEH2A, NDUFV1, CDK16, PLCG2, SEC13, PSMD8, ADA, SURF1, JADE3, PGP, GMNN, ZNF286A, FDPS

Column: 12943_2022_1698_MOESM5_ESM.xlsx-Table_S2-Unnamed_3
Genes (342): ANKRD28, RERE, PCMTD1, LPAR5, SECISBP2L, TCF12, ZBTB1, NSMAF, KLRB1, SLC35F5, SEC16A, NCKAP1L, KRTAP5-4, USP3, TIAM1, CD69, ITPKB, NKG7, ADARB1, FLI1, CIBAR2, PAQR6, COQ10B, GIT2, NEDD9, CHN2, ATXN7L1, OR1E2, NANOG, CACNB3, OSTM1, PDGFRA, EPC2, RDH10, TNKS2, DEFB131A, KPRP, PLA2G2A, BCOR, BTBD9, ADD3, SPRY4, HDAC9, KSR2, STAT5B, SHISA2, MKRN1, CCDC88C, GPR18, BICRAL, AKAP9, PCDHB10, SCG2, ERAS, MPPED2, EGR3, LAPTM4A, TTF1, PLCD3, STXBP5, TRAM2, SLC41A2, JAK1, SEMA4D, ZFP69B, MAP1LC3B2, FCMR, CD200, CLVS1, CFAP99, ADAM22, XRCC5, PTGER4, FHIP2A, MYO5A, CLEC2D, NAIP, POGZ, FUT8, BACH2, VPS13B, UPB1, ZNF407, IPCEF1, ANGPTL7, OTUD1, SP110, PRKAR1B, BPTF, TMEM225, TPM4, ANGEL2, CD84, ADAM10, CHMP1B, RGS4, ATXN7, GNS, DNTT, NFATC1, SCRIB, MAPK8IP3, DUSP2, VSTM5, FAM217B, PRR12, SLC10A1, VWA5A, RNF38, SIGLEC10, SLC35F4, ARHGAP11B, CSGALNACT2, OSBPL10, B3GALT4, FCHSD2, IKZF3, TTC39C, PIK3C3, CRTC2, CYLD, ZFP36, BRD1, NR4A3, RWDD2A, TMEM9B, TOX2, PCDHB14, FOXD4L6, TESPA1, TGFBR2, KAT2B, GSTT2, UTY, PIK3CA, CILK1, ATOSB, HIPK3, IL4R, FURIN, LRRC37A2, PPP2R5A, RBL2, SPRED2, LNX1, TEP1, PGM2L1, LAX1, CX3CR1, SLC25A25, MLYCD, KMT2C, MAST4, CSPP1, SETX, SYCP2, ATP9B, C1orf185, LRRC37A, KDM1B, REST, PTK2B, NR2C2, ST3GAL1, ARHGAP32, CEP120, SP100, RESF1, MBNL2, TACC1, ZFP36L1, PDGFB, C18orf32, HERC3, EXOG, RUNX1, ZBTB6, ZNF880, MCC, LY96, SPPL2C, OFD1, PHTF2, NPS, EIF2AK3, UBR1, NYAP1, CD27, PLCL1, KRTDAP, DUSP10, CCNG2, KIT, ZFYVE1, USF3, NR1D1, OGN, TMC6, B3GNT2, ERMP1, ZNF821, EGR2, WWP1, PIWIL4, RSPRY1, BTBD7, WDR44, AKTIP, ZSWIM4, HBP1, CLIP3, KCNQ5, MORC3, STYX, R3HDM2, LINGO1, DAAM1, YIPF6, MICAL2, LRGUK, PNRC1, MED17, SLC29A4, EDRF1, FGD3, PPP1R12A, SYNE2, RGS1, MFHAS1, TRIM38, TMEM260, ELF1, RAB43, FNIP1, CLEC16A, CYP4V2, NAV1, SFPQ, THSD1, ANKRD36B, SAMD12, ANTXR2, ATG14, ATP6V0E1, LNPEP, SERINC1, SAMTOR, JMJD1C, SOX5, DAZAP2, DOP1A, ZNF217, HIPK1, CREBRF, TXK, HIVEP2, KDM2B, RBPJL, IQCN, LCORL, GTPBP8, MOB3A, RGS17, CAMSAP2, BCL9, OPRD1, ALK, EFCAB14, WIPF1, SYNRG, ZNF862, ZNF654, ZNF831, XCL1, TMEM154, SERPINB10, CENATAC, SH3GL2, FRY, IL18BP, CEMIP2, ARID4B, HCLS1, ZNF619, MEF2A, TP53BP2, STPG2, MYEF2, UHMK1, COL4A4, ICOS, TET3, NCOA2, CNFN, LRRC15, ZNF778, JMY, MFSD6, STK17B, TMX3, ZNF610, NCOA3, GOLGA5, BCL6, OR5D14, ZBED4, ABLIM1, RAB22A, RNF149, ARAP2, CASD1, ATAT1, PDCD1, SCN3A, SP2, SLC35D1, PIK3CG, GPR183, GPER1, CFLAR, CLIP1, MEF2D, OR10S1, ST8SIA4, RAB8B, PIK3R3, FAM117B, ZBTB40, EXOC7, CYTIP, TRAPPC11, PKIB, CLDN1, FGB, KAT6B, RASSF5, CDC50A, PAX9, CD28, TENT2, DISP1, RAP1B

Column: 12943_2022_1698_MOESM5_ESM.xlsx-Table_S3-Unnamed_1
Genes (349): PLCD3, YIPF6, CLEC16A, TRAM2, DOP1A, OR5D14, MICAL2, FHIP2A, HIVEP2, CCNG2, LRRC37A2, GSTT2, GOLGA1, RAB43, GPR183, ELF1, IQCN, STPG2, IPCEF1, OR1E2, FRY, PCMTD1, KAT2B, POGZ, CHN2, SERINC1, COQ10B, SETX, SIGLEC10, ADAM10, LNPEP, RESF1, OGN, SOX5, VWA5A, CYTIP, WWP1, SAMTOR, MAP1LC3B2, ANKRD36B, PIK3R3, CFLAR, ZNF619, CD27, BTBD7, CLVS1, RUNX1, ZNF217, FCHSD2, ZNF655, NCKAP1L, OSTM1, GPER1, OR10S1, SPPL2C, GTPBP8, AKAP9, NPS, CREBRF, UHMK1, ZBTB1, KCNQ5, OTUD1, RAB22A, NFATC1, RSPRY1, CD28, CX3CR1, LNX1, CNFN, CAMSAP2, PLCL1, THSD1, NAIP, SERPINB10, UTY, CD84, CLIP1, HDAC9, MED17, PTK2B, VPS13B, ZNF831, RERE, PDGFRA, EXOC7, HERC3, ARHGAP32, XRCC5, DISP1, TMEM260, BICRAL, SYNRG, FAM117B, TMX3, ATOSB, NR4A3, CFAP99, MFSD6, TTF1, KDM2B, NYAP1, LRRC15, CLDN1, EPC2, REST, ZNF778, ADD3, PHTF2, WDR44, CACNB3, IL4R, ADARB1, GNS, ZNF821, MBNL2, TIAM1, DAZAP2, MORC3, SLC35F5, STYX, NR2C2, ZNF862, XCL1, SLC41A2, RGS1, RNF38, TMEM154, OPRD1, HBP1, TET3, SP100, SCRIB, SP2, PIK3CA, UPB1, TRAPPC11, MEF2A, PRKAR1B, SEMA4D, PRR12, ARID4B, ST3GAL1, SEC16A, C18orf32, ST8SIA4, PIWIL4, MEF2D, BPTF, C1orf185, RABGAP1, FNIP1, NANOG, STXBP5, B3GALT4, CILK1, MAPK8IP3, ITPKB, SHISA2, PGM2L1, TRIM38, ZNF610, USF3, NEDD9, FURIN, ANTXR2, SECISBP2L, MYO5A, TPM4, CSPP1, ERAS, R3HDM2, HCLS1, PIK3C3, ALK, LAPTM4A, TP53BP2, LAX1, ATXN7, EFCAB14, ZBTB6, SP110, SPRED2, CDC50A, CASD1, MYEF2, IKZF3, SLC35D1, RGS17, SLC35F4, DUSP2, KRTAP5-4, CYP4V2, JMJD1C, DEFB105A, ADAM22, RAP1B, TMC6, JAK1, RWDD2A, RBL2, SLC25A25, COL4A4, STK17B, PPP1R12A, MCC, AKTIP, DNTT, NCOA3, LRGUK, SLC29A4, PCDHB14, SFPQ, JMY, NR1D1, UBR1, ZNF654, TESPA1, FGB, OSBPL10, ZFP36L1, ZBTB40, STAT5B, PTGER4, MLYCD, LRRC37A, ATG14, SH3GL2, CLIP3, BCL9, CD200, ARHGAP11B, MFHAS1, SCN3A, GOLGA5, RASSF5, RNF149, ZBED4, GIT2, TEP1, MPPED2, B3GNT2, KLRB1, MKRN1, CLEC2D, TENT2, TOX2, OR14A2, CENATAC, ABLIM1, BTBD9, NSMAF, PLA2G2A, TXK, HIPK1, PDCD1, TMEM9B, WIPF1, CHMP1B, ZNF880, FOXD4L6, SPANXD, KPRP, CD69, OFD1, FCMR, ARAP2, DAAM1, ZNF407, EDRF1, KRTDAP, SMURF1, TTC39C, NAV1, PAQR6, SPRY4, USP3, PKIB, PPP2R5A, RGS4, FGD3, LCORL, LPAR5, DUSP10, FLI1, KSR2, KMT2C, GPR18, CYLD, KDM1B, CSGALNACT2, FAM217B, EGR2, ANGEL2, EIF2AK3, TACC1, ZSWIM4, SYNE2, PDGFB, PAX9, CEMIP2, CRTC2, VSTM5, ATXN7L1, TNKS2, KAT6B, LINGO1, BCOR, RBPJL, SLC10A1, PCDHB10, BACH2, DEFB131A, EGR3, ZFYVE1, BRD1, NKG7, BCL6, PIK3CG, CEP120, LY96, ANGPTL7, FUT8, SYCP2, MAST4, EXOG, SCG2, TGFBR2, TMEM225, SAMD12, ICOS, RDH10, ATP9B, ERMP1, ATAT1, ZFP36, TCF12, MOB3A, ANKRD28, CIBAR2, KIT, HIPK3, RAB8B, NCOA2, ATP6V0E1, PNRC1, ZFP69B, CCDC88C, IL18BP
